Paper: PMC9278042
Source: Rummagene, which extracts columns of genes from supplementary tables. Genes are given as human symbols even where the study used another organism, and not in the table's order.

Column: lqac051_supplemental_file.docx-0-gene
Caption: design has 8121 probes. A full list of all genes targeted is available in **Supplementary Table S1**  Click here for additional data file
Genes (39): GATA1 GYPE ERMAP ABCG2 ICAM4 SLC14A1 KLF1 RHAG CD55 SMIM1 CR1 ACKR1 FUT1 ART4 GYPC ABCB6 RHD GYPA CD59 ABO KEL AQP1 ACHE GYPB A4GALT B3GALNT1 CD44 BSG XG CD151 GBGT1 SLC4A1 XK BCAM GCNT2 RHCE AQP3 SEMA7A SLC29A1

Column: lqac051_supplemental_file.docx-1-Gene_s
Caption: design has 8121 probes. A full list of all genes targeted is available in **Supplementary Table S1**  Click here for additional data file
Genes (12): ERMAP SMIM1 ACHE RHD SLC4A1 ART4 SLC14A1 KEL ICAM4 RHCE AQP1 ABO

Column: lqac051_supplemental_file.docx-2-Blood_GROUP_system
Caption: design has 8121 probes. A full list of all genes targeted is available in **Supplementary Table S1**  Click here for additional data file
Genes (13): ICAM4 RHCE AQP1 SLC4A1 ABO RHD ERMAP GYPA GYPB KEL ACHE ART4 SLC14A1
